Paper: PMC2760036
Source: Rummagene, which extracts columns of genes from supplementary tables. Genes are given as human symbols even where the study used another organism, and not in the table's order.

Column: v1.xml-Table_2-data_set; v1.xml-Table_4-δ; v1.xml-Table_6-Dataset
Genes (5): ACE, ACHE, MT-CO2, GYPB, DHFR
